Paper: PMC7491038
Source: Rummagene, which extracts columns of genes from supplementary tables. Genes are given as human symbols even where the study used another organism, and not in the table's order.

Column: ol-20-05-12077.nxml--Gene_symbol
Caption: There were 36 hub genes, and all of them were upregulated genes in EC (**Table II**)  Hub genes with higher degree of connectivityCDK1PCNABIRC5TOP2ARFC4CCNB1CDC20MAD2L1FOXM1AURKAAURKBUBE2CTTKNEK2FEN1BUB1BCDKN3MELKTPX2BUB1CKS2MCM2ZWINTPRC1CENPFDTLPBKASPMCEP55MCM4TRIP13DLGAP5CKS1BKIF20ANUSAP1RAD51AP1
Genes (36): NEK2 TRIP13 PCNA BUB1 FEN1 CDK1 MAD2L1 CCNB1 FOXM1 MCM2 BIRC5 BUB1B RFC4 PBK ASPM CEP55 DLGAP5 AURKA TOP2A DTL CENPF RAD51AP1 CDC20 CDKN3 MCM4 NUSAP1 ZWINT PRC1 MELK CKS2 TPX2 CKS1B UBE2C KIF20A TTK AURKB
